Paper: PMC8957964
Source: Rummagene, which extracts columns of genes from supplementary tables. Genes are given as human symbols even where the study used another organism, and not in the table's order.

Column: Table5.XLS-coefficient-UCSC_RefGene_symbol
Caption: Click here for additional data file
Genes (34): RIMBP2, COG5, SMURF1, RCE1, LRP5, BRD2, PINK1, VENTX, TOR3A, EBF3, STIL, ZMYND10, GALM, FASN, CIMAP3, OGFOD2, DNAJA2, OAZ2, TUBGCP6, MAN2A2, GNL1, FARP1, IGSF21, MMP25, TRPM3, TXNDC11, ZFYVE28, MCM7, PLEC, MBNL1, CFAP52, FAAP20, PHAF1, CENPT
